Paper: PMC8257754
Gene lists read by software from the paper's tables and supplementary files (Rummagene). Names were converted to human gene symbols, whatever the organism studied; row order is not kept.

Column: v1.xml-Table_2-Gene_name
Genes (19): FANCF, BRCA1, ASS1, MLH1, OXCT1, DEXI, FAS, ABCB1, IGFBP3, DAPK1, BMP4, MGMT, RASSF1, MSX1, APAF1, SULF2, USP4, PLK2, BCL2
